Source: Rummagene, which extracts columns of genes from supplementary tables. Genes are given as human symbols even where the study used another organism, and not in the table's order.

Genes (212): A4GNT, ABCF1, ADSL, AGRN, AIF1, AKR1B10, ALDH3A1, ANK1, ANXA3, APOC3, APOM, ARF1, ARRDC1, ATP5F1A, ATP5F1B, ATP6V1A, ATP6V1B2, BGN, BPIFB1, BTD, BTF3, C1QB, C8B, CAPN5, CARD9, CCL24, CD44, CD59, CD5L, CD82, CDHR2, CDHR5, CES1, CLCA1, CLDN18, CNP, CNPY2, COG5, COL15A1, COL4A1, COL6A1, COL6A3, COPB1, CORO1A, CORO7, CPN1, CPN2, CSF1R, CST6, CTHRC1, CTSD, CTSE, CTSS, CTSZ, DAG1, DMBT1, ECH1, EEF1A1, EHD1, EIF2S2, EIF4A1, EMILIN1, EPS8, EPS8L1, EPS8L2, EPS8L3, EZR, F5, FBN1, FCN3, FERMT3, FOLR1, GALNT5, GC, GFPT1, GGH, GLTP, GM2A, GNAI3, GNG12, GOLGA4, GOT1, GPNMB, GPRC5A, GPX2, H1-2, H2AC14, H2AC6, H2BC15, H3-3B, H3-7, H3C1, H4C1, HDLBP, HMGB2, HNRNPA3, HNRNPD, HNRNPU, HOOK1, HSPA2, HSPA6, HSPD1, HSPG2, IGL, ITIH1, ITIH2, ITIH3, ITLN1, KLC4, LAMC1, LAMC2, LCN2, LMAN2, LRRC47, LTBP2, LYZ, MAN2A1, MANF, MB, MGAT1, MGAT3, MTHFD1, MUC13, MUC2, MUC5AC, MYH9, NDRG1, NME3, NONO, NRBP1, OLFM4, ORM1, OSTF1, PDHA1, PDIA3, PDIA4, PDIA6, PEBP4, PFKL, PGC, PIK3IP1, PLAUR, PLSCR1, PNPLA8, PON1, PRDX4, PRKCSH, PSAP, PSMD11, PSMD3, PTPN6, PTPRH, PTTG1IP, PYCARD, RAB11B, RAB2A, RALB, RARRES1, REG4, RHOA, RPL28, RPN2, RPS14, RPS20, RPS26, RPS8, RRAS, RRBP1, S100A13, SAA4, SCFD1, SCIN, SEPTIN11, SERBP1, SERPINA3, SERPINA4, SERPINA5, SERPINE1, SERPING1, SH3GLB2, SIRPA, SLC44A4, SMIM22, SNRPN, SPARC, SPINK1, SPINK4, SPOCK2, SPTB, SSBP1, TBCA, TEX12, TFF1, THBS2, THY1, TLN1, TMC4, TMC5, TMPO, TRIM28, TSPAN1, TSPAN8, TTR, TUBA4A, TYMP, UBB, UQCRC1, UTS2, VCAN, VPS37B, WFDC2, YBX1
Column: 12014_2018_9193_MOESM6_ESM.xlsx-Sheet1-Unnamed_5
Caption: were upregulated and 91 were downregulated in at least 1 comparison group (Additional file **6**)  Additional file 6. Table S5. List of exclusively upregulated, exclusively downregulated, and up- or downregulated proteins in all comparison groups. Of the 243 DEPs, 142 were upregulated and 91 were downregulated in at least one comparison group; 10 proteins were up- or downregulated by Student’s t test (INV: invasive IPMN)

Genes (1628): A1BG, A2M, A4GNT, AAK1, AARS1, ABAT, ABCD4, ABCE1, ABCF1, ABHD14B, ABI3BP, ABO, ACAA2, ACADM, ACADS, ACADVL, ACAT1, ACAT2, ACBD3, ACE, ACLY, ACO1, ACO2, ACP1, ACTA1, ACTB, ACTG1, ACTN1, ACTN4, ACTR1A, ACTR1B, ACTR2, ACTR3, ACY1, ADAM10, ADD1, ADGRG6, ADH1B, ADH1C, ADH5, ADIPOQ, ADK, ADRM1, ADSL, ADSS2, AFM, AGA, AGL, AGR2, AGR3, AGRN, AGT, AHCY, AHCYL2, AHNAK, AHSA1, AHSG, AIF1, AIFM1, AIMP1, AIMP2, AK1, AK2, AK3, AKR1A1, AKR1B1, AKR1B10, AKR1B15, AKR1C1, AKR1C2, AKR1C3, AKR1D1, AKR7A2, AKR7A3, AKR7L, ALAD, ALCAM, ALDH18A1, ALDH1A1, ALDH1L1, ALDH2, ALDH3A1, ALDH6A1, ALDH7A1, ALDH9A1, ALDOA, ALDOB, ALDOC, ALOX5, AMBP, AMY1A, AMY2A, AMY2B, ANG, ANK1, ANP32A, ANP32B, ANP32E, ANPEP, ANXA1, ANXA10, ANXA11, ANXA13, ANXA2, ANXA3, ANXA4, ANXA5, ANXA6, ANXA7, AOC1, AP1B1, AP1G1, AP1M2, AP2A1, AP2A2, AP2B1, AP2M1, AP3B1, AP3D1, APCS, APEH, APEX1, API5, APMAP, APOA1, APOA2, APOA4, APOB, APOC1, APOC3, APOD, APOE, APOH, APOM, APP, APPL1, APRT, ARCN1, ARF1, ARF4, ARFGEF2, ARHGAP1, ARHGAP18, ARHGDIA, ARHGDIB, ARPC1A, ARPC1B, ARPC2, ARPC3, ARPC5, ARPC5L, ARRB1, ARRDC1, ARSA, ASAH1, ASL, ASS1, ATG7, ATIC, ATP1A1, ATP1B1, ATP5F1A, ATP5F1B, ATP5F1C, ATP6V1A, ATP6V1B2, ATP6V1G1, ATRN, AZGP1, AZU1, B2M, B3GNT7, B4GALT1, BACE2, BAG3, BAIAP2, BAIAP2L1, BASP1, BAX, BCAS1, BDH2, BGN, BID, BIN1, BKGD, BLMH, BLVRA, BLVRB, BPGM, BPIFB1, BPIFB2, BPNT1, BROX, BTD, BTF3, BUB3, C1QA, C1QB, C1QBP, C1QC, C1R, C1RL, C1S, C2, C3, C4A, C4B, C4BPA, C5, C6, C6orf58, C7, C8A, C8B, C8G, C9, CA1, CA2, CA8, CA9, CAB39, CACYBP, CADM1, CALM2, CALR, CALU, CAMK2D, CAMP, CAND1, CANT1, CANX, CAP1, CAPG, CAPN1, CAPN2, CAPN5, CAPN9, CAPNS1, CAPZA1, CAPZA2, CAPZB, CARD9, CARS1, CAST, CAT, CBR1, CBR3, CBX3, CCAR2, CCL24, CCN2, CCT2, CCT3, CCT4, CCT5, CCT6A, CCT7, CCT8, CD14, CD163, CD177, CD2AP, CD44, CD55, CD59, CD5L, CD63, CD81, CD82, CD9, CDC37, CDC42, CDC42BPB, CDH1, CDH17, CDHR2, CDHR5, CDK5RAP3, CEACAM1, CEACAM5, CEACAM6, CEL, CELA2A, CELA2B, CELA3A, CELA3B, CES1, CFB, CFD, CFH, CFHR1, CFI, CFL1, CFP, CHGA, CHI3L1, CHID1, CHMP1B, CHMP2A, CHMP4A, CHMP4B, CHMP5, CIB1, CKAP4, CKB, CKMT1A, CKMT2, CLCA1, CLDN18, CLIC1, CLIC4, CLPS, CLRN3, CLSTN1, CLTC, CLU, CMAS, CMBL, CMPK1, CNDP2, CNN2, CNP, CNPY2, COASY, COG5, COL11A1, COL12A1, COL14A1, COL15A1, COL18A1, COL1A1, COL1A2, COL3A1, COL4A1, COL5A1, COL6A1, COL6A3, COMP, COMT, COPA, COPB1, COPB2, COPE, COPG1, COPS2, COPS4, COPS6, COPZ1, CORO1A, CORO1B, CORO1C, CORO7, COTL1, CP, CPA1, CPA2, CPB1, CPB2, CPE, CPN1, CPN2, CPNE3, CPPED1, CPQ, CPS1, CPT2, CRISP3, CROCC, CRP, CRYL1, CRYZ, CS, CSE1L, CSF1R, CSK, CSNK2A1, CSPG4, CSRP1, CST1, CST3, CST6, CSTB, CTH, CTHRC1, CTNNA1, CTNNB1, CTRB1, CTRB2, CTRC, CTRL, CTSA, CTSB, CTSC, CTSD, CTSE, CTSG, CTSH, CTSS, CTSZ, CTTN, CUTA, CUZD1, CYB5A, CYBB, CYCS, CYFIP1, CYRIB, CYSTM1, CZIB, DAG1, DARS1, DAZAP1, DBI, DBNL, DCN, DCPH1, DCPS, DCTN1, DCTN2, DCTPP1, DCUN1D1, DCXR, DDAH1, DDAH2, DDB1, DDOST, DDT, DDX1, DDX17, DDX39B, DDX3X, DDX6, DECR1, DEFA3, DENR, DERA, DHX15, DHX9, DIABLO, DIAPH1, DKC1, DLD, DLST, DMBT1, DNAJA2, DNAJB1, DNAJC3, DNASE1, DNM1L, DNM2, DNPEP, DOP1B, DPP3, DPP4, DPP7, DPYSL2, DRG1, DSC2, DSG2, DSP, DSTN, DUSP3, DYNC1H1, DYNC1I2, DYNLL1, ECH1, ECHS1, ECI1, ECM1, ECPAS, EEA1, EEF1A1, EEF1B2, EEF1D, EEF1E1, EEF1G, EEF2, EFEMP1, EFHD2, EFTUD2, EHD1, EHD4, EIF2A, EIF2S1, EIF2S2, EIF2S3, EIF3A, EIF3B, EIF3C, EIF3D, EIF3E, EIF3F, EIF3I, EIF3J, EIF3L, EIF3M, EIF4A1, EIF4A2, EIF4A3, EIF4B, EIF4E, EIF4G1, EIF5, EIF5A, EIF6, ELANE, ELAPOR1, ELAVL1, ELOC, EMILIN1, EML2, EML4, ENO1, ENOPH1, ENTPD8, EPB41, EPCAM, EPHX1, EPHX2, EPRS1, EPS8, EPS8L1, EPS8L2, EPS8L3, EPX, ERAP1, ERH, ERO1A, ERP29, ERP44, ESD, ETF1, ETFA, ETFB, ETHE1, EXOC2, EXOC4, EZR, F11R, F12, F13A1, F13B, F2, F5, FABP5, FAH, FAHD1, FAM114A1, FAM3B, FAM3C, FAM3D, FARSA, FARSB, FASN, FBLN1, FBN1, FBP1, FBXO7, FCGBP, FCGR3A, FCN3, FDPS, FER1L6, FERMT3, FETUB, FGA, FGB, FGG, FH, FHL2, FIS1, FKBP1A, FKBP2, FKBP3, FKBP4, FLNA, FLNB, FMOD, FN1, FN3K, FNTA, FOLR1, FSCN1, FSTL1, FTH1, FTL, FUBP1, FUCA1, FUCA2, FUT3, G6PD, GALE, GALK2, GALM, GALNT10, GALNT3, GALNT4, GALNT5, GALNT6, GALNT7, GANAB, GAPDH, GART, GATD3, GATM, GBE1, GBP1, GC, GCA, GCLC, GCN1, GDA, GDI1, GDI2, GFPT1, GFUS, GGCT, GGH, GGT1, GIPC2, GKN1, GKN2, GLB1, GLG1, GLO1, GLOD4, GLRX, GLRX3, GLTP, GLUD1, GLUL, GM2A, GMDS, GMPPA, GMPPB, GMPR2, GNA11, GNAI2, GNAI3, GNAS, GNB1, GNB2, GNE, GNG12, GNG5, GNPDA1, GNPNAT1, GNS, GOLGA3, GOLGA4, GOLGB1, GOLM1, GORASP2, GOT1, GOT2, GP2, GPC4, GPD1L, GPI, GPLD1, GPNMB, GPRC5A, GPRC5B, GPRC5C, GPS1, GPX1, GPX2, GPX3, GPX4, GRHPR, GRN, GSN, GSPT1, GSR, GSS, GSTA2, GSTM2, GSTM3, GSTM4, GSTO1, GSTP1, GSTT1, GULP1, GUSB, GYG1, H1-2, H2AC14, H2AC6, H2BC15, H3-3B, H3-7, H3C1, H4C1, HABP2, HADH, HADHA, HADHB, HAGH, HARS1, HBA1, HBA2, HBB, HBD, HBG1, HDAC1, HDGF, HDHD2, HDHD3, HDLBP, HEBP2, HEXA, HEXB, HGD, HGS, HIBADH, HIBCH, HID1, HINT1, HINT2, HK1, HK3, HLA-A, HLA-B, HLA-DRA, HLA-DRB1, HMGB1, HMGB2, HMGCL, HNMT, HNRNPA1, HNRNPA2B1, HNRNPA3, HNRNPAB, HNRNPC, HNRNPD, HNRNPF, HNRNPH1, HNRNPK, HNRNPL, HNRNPM, HNRNPR, HNRNPU, HNRNPUL1, HNRNPUL2, HOOK1, HP, HP1BP3, HPR, HPRT1, HPX, HRG, HSD17B10, HSD17B4, HSP90AA1, HSP90AB1, HSP90B1, HSPA1A, HSPA1L, HSPA2, HSPA4, HSPA5, HSPA6, HSPA8, HSPA9, HSPB1, HSPD1, HSPE1, HSPG2, HSPH1, HUWE1, HYDIN, HYOU1, IARS1, IARS2, ICAM1, IDE, IDH1, IDH2, IDH3A, IFITM2, IGFALS, IGFBP2, IGFBP4, IGFBP7, IGL, IGLL1, IGLL5, ILF2, ILF3, IMPA1, IMPA2, IMPDH2, INPP1, IPO5, IPO7, IQGAP1, IQGAP2, ISG20, ISLR, ISOC1, IST1, ISYNA1, ITGA1, ITGA2, ITGAM, ITGB1, ITGB2, ITGBL1, ITIH1, ITIH2, ITIH3, ITIH4, ITLN1, ITLN2, JCHAIN, JUP, KARS1, KATNAL2, KCTD12, KHSRP, KIF13B, KIF5B, KLC1, KLC4, KLK1, KLK11, KLKB1, KNG1, KPNB1, KRAS, KRT18, KTN1, LACTB2, LAD1, LAMA3, LAMA4, LAMB1, LAMB3, LAMC1, LAMC2, LAMP1, LAMP2, LANCL1, LAP3, LARS1, LASP1, LBP, LCAT, LCN2, LCP1, LDHA, LDHB, LGALS1, LGALS3, LGALS3BP, LGALS4, LGALS9, LGMN, LHPP, LIMA1, LIPA, LMAN2, LMNA, LMNB1, LMNB2, LOC102724971, LPA, LRBA, LRG1, LRPPRC, LRRC47, LRRC59, LSM2, LSP1, LSR, LTA4H, LTBP1, LTBP2, LTF, LUM, LXN, LYN, LYPLA1, LYPLAL1, LYZ, M6PR, MACROH2A1, MAGOHB, MAL2, MAN1A1, MAN2A1, MAN2B1, MANBA, MANF, MAP2K1, MAP4, MAPK1, MAPK13, MAPK14, MAPRE1, MAPRE2, MARCKS, MARCKSL1, MAT2A, MAT2B, MATN2, MB, MCTS1, MDH1, MDH2, ME1, ME2, MEP1A, MESD, METAP2, MGAM, MGAM2, MGAT1, MGAT3, MGLL, MIF, MINPP1, MLPH, MMP1, MMP10, MMP2, MMP7, MMP8, MMP9, MNDA, MOB1A, MPI, MPO, MPST, MRC1, MSLN, MSMB, MSN, MSRA, MST1, MTAP, MTHFD1, MTPN, MUC1, MUC13, MUC16, MUC2, MUC4, MUC5AC, MUC5B, MUC6, MVB12A, MVP, MXRA5, MYDGF, MYH14, MYH9, MYL12A, MYL6, MYO1C, MYO1D, MYO6, NAAA, NACA, NAGK, NAGLU, NAMPT, NANS, NAP1L1, NAP1L4, NAPA, NAPRT, NARS1, NAXE, NBEAL2, NCAPD3, NCF2, NDRG1, NDRG2, NDUFAB1, NEDD8, NHERF1, NHERF2, NHLRC2, NHLRC3, NIBAN1, NIBAN2, NID1, NIF3L1, NIPSNAP3A, NIT1, NIT2, NME1, NME3, NONO, NPC2, NPEPPS, NPM1, NQO1, NRBP1, NRP1, NSF, NSFL1C, NT5C, NT5C2, NT5E, NUCB1, NUCB2, NUCLEOLIN, NUDC, NUDT21, NUDT5, NUMA1, NUTF2, OAT, OGDH, OLA1, OLFM4, OPLAH, OPTN, OR2AG1, ORM1, ORM2, OSBP, OSTF1, OTUB1, OXCT1, OXSR1, P4HB, PA2G4, PABPC1, PABPN1, PACSIN2, PAFAH1B1, PAFAH1B2, PAFAH1B3, PAICS, PAM, PARK7, PARP1, PARP4, PBLD, PCBD1, PCBP1, PCBP2, PCCB, PCK2, PCMT1, PCOLCE, PCYOX1, PDAP1, PDCD10, PDCD4, PDCD6, PDCD6IP, PDE4D, PDHA1, PDIA2, PDIA3, PDIA4, PDIA5, PDIA6, PDLIM1, PDLIM5, PDXDC1, PDXK, PEA15, PEBP1, PEBP4, PEPD, PFKL, PFKP, PFN1, PGAM1, PGC, PGD, PGK1, PGLS, PGLYRP2, PGM1, PGM2, PGM2L1, PGM3, PGRMC1, PHGDH, PICALM, PIGR, PIK3IP1, PIP4K2C, PITHD1, PITPNA, PITPNB, PKM, PLA2G10, PLA2G1B, PLAC8, PLAUR, PLBD1, PLD3, PLEC, PLEK, PLG, PLIN3, PLP2, PLPBP, PLS1, PLS3, PLSCR1, PLTP, PLXDC2, PMM2, PNLIP, PNLIPRP1, PNLIPRP2, PNP, PNPLA8, PON1, POTEE, PPA1, PPA2, PPCS, PPIA, PPIB, PPIC, PPM1A, PPM1B, PPP1CA, PPP1CB, PPP1CC, PPP1R1B, PPP1R7, PPP2CA, PPP2R1A, PPP2R2A, PPP3CA, PPP5C, PPP6C, PRDX1, PRDX2, PRDX3, PRDX4, PRDX5, PRDX6, PREP, PRKACA, PRKAR1A, PRKAR2A, PRKCSH, PRKDC, PRMT1, PROCR, PROM1, PROS1, PRPF19, PRPS1, PRRC1, PRSS1, PRSS2, PRSS3, PRSS8, PRTN3, PSAP, PSAT1, PSCA, PSMA1, PSMA2, PSMA3, PSMA4, PSMA5, PSMA6, PSMA7, PSMB1, PSMB2, PSMB3, PSMB4, PSMB5, PSMB6, PSMB7, PSMB8, PSMC1, PSMC2, PSMC3, PSMC4, PSMC5, PSMC6, PSMD1, PSMD11, PSMD12, PSMD13, PSMD2, PSMD3, PSMD5, PSMD6, PSMD7, PSME1, PSME2, PSPC1, PTBP1, PTGDS, PTGES3, PTGR1, PTMA, PTMS, PTPA, PTPN11, PTPN6, PTPRC, PTPRH, PTPRJ, PTPRK, PTTG1IP, PUDP, PURA, PURB, PYCARD, PYCR1, PYGB, PZP, QDPR, QPCT, QSOX1, RAB10, RAB11B, RAB14, RAB1A, RAB1B, RAB21, RAB25, RAB27A, RAB27B, RAB2A, RAB35, RAB3D, RAB3GAP2, RAB5B, RAB5C, RAB6A, RAB7A, RAB8A, RABGGTA, RAC1, RAC2, RACK1, RAD23A, RAD23B, RALA, RALB, RAN, RAP1A, RAP1B, RAP1GAP, RAP2B, RARRES1, RARRES2, RARS1, RBBP4, RBMX, RBP4, RCC2, REEP5, REG1A, REG1B, REG3A, REG3G, REG4, REP15, REXO2, RHOA, RHOG, RNASE1, RNASE2, RNASE3, RNASE4, RNASET2, RNF40, RNH1, RNPEP, RO60, ROCK2, RP2, RPIA, RPL10A, RPL11, RPL12, RPL14, RPL15, RPL18, RPL18A, RPL21, RPL22, RPL23, RPL27, RPL28, RPL30, RPL4, RPL5, RPL6, RPL7, RPL7A, RPLP0, RPLP1, RPLP2, RPN1, RPN2, RPS10, RPS11, RPS12, RPS13, RPS14, RPS15A, RPS16, RPS18, RPS2, RPS20, RPS25, RPS26, RPS3, RPS3A, RPS4X, RPS5, RPS7, RPS8, RPS9, RPSA, RRAS, RRBP1, RTCB, RTN3, RTN4, RUVBL1, RUVBL2, RYR2, S100A10, S100A11, S100A12, S100A13, S100A16, S100A4, S100A6, S100A8, S100A9, S100P, SAA4, SAMHD1, SAR1A, SART3, SBDS, SCFD1, SCIN, SCRN1, SDCBP, SDCBP2, SEC13, SEC22B, SEC23B, SEC23IP, SEC24C, SEC24D, SEC31A, SELENBP1, SELENOP, SELL, SEMA7A, SEPHS1, SEPTIN11, SEPTIN7, SEPTIN8, SEPTIN9, SERBP1, SERPINA1, SERPINA3, SERPINA4, SERPINA5, SERPINA6, SERPINA7, SERPINB1, SERPINB10, SERPINB2, SERPINB5, SERPINB6, SERPINB8, SERPINB9, SERPINC1, SERPIND1, SERPINE1, SERPINF1, SERPINF2, SERPING1, SERPINI1, SERPINI2, SET, SETMAR, SF3A1, SF3B1, SF3B3, SFN, SFPQ, SGTA, SH3BGRL, SH3BGRL2, SH3BGRL3, SH3GLB2, SHBG, SHMT1, SHMT2, SHTN1, SI, SIAE, SIGLEC16, SIRPA, SKP1, SLC25A24, SLC44A1, SLC44A2, SLC44A4, SLC4A1, SLPI, SMC1A, SMIM22, SMPDL3B, SNCA, SND1, SNRPA, SNRPD1, SNRPD2, SNRPD3, SNRPE, SNRPN, SNX2, SNX6, SNX9, SOD1, SOD2, SOD3, SORD, SORT1, SPAG9, SPARC, SPINK1, SPINK4, SPINT1, SPOCK2, SPR, SPTA1, SPTAN1, SPTB, SPTBN1, SQOR, SRC, SRI, SRM, SRP14, SRSF1, SRSF3, SRSF7, SSB, SSBP1, SSR1, SSR4, ST13, ST6GALNAC1, STARD10, STAT1, STIP1, STK24, STK26, STOM, STRAP, STX7, STXBP2, SUCLG1, SUCLG2, SULT1A1, SULT1B1, SULT1C2, SUMF2, SUMO2, SUPT16H, SYCN, SYNCRIP, SYNGR2, SYPL1, TAGLN, TAGLN2, TALDO1, TARDBP, TARS1, TBCA, TCEA1, TCN1, TCP1, TES, TEX12, TEX2, TF, TFF1, TFF2, TFF3, TFG, TGFBI, TGM2, TGOLN2, THBS2, THY1, TIAM1, TIMP1, TIMP2, TKFC, TKT, TLN1, TM4SF1, TM9SF3, TMBIM1, TMC4, TMC5, TMED2, TMEM198, TMPO, TMSB4X, TMT1A, TNC, TOLLIP, TP53I3, TPD52, TPI1, TPK1, TPM1, TPM3, TPM4, TPMT, TPP1, TPP2, TPT1, TRAP1, TRIM28, TSG101, TSLIG3B, TSN, TSNAX, TSPAN1, TSPAN13, TSPAN8, TST, TTLL12, TTN, TTR, TUBA1B, TUBA4A, TUBB, TUBB4B, TUFM, TWF1, TWF2, TXN, TXNDC17, TXNDC5, TXNL1, TXNRD1, TYMP, UAP1, UBA1, UBA3, UBB, UBE2K, UBE2L3, UBE2N, UBE2V1, UBLCP1, UBXN1, UCHL3, UFC1, UFL1, UGDH, UGGT1, UGP2, UQCRC1, UQCRC2, USE1, USO1, USP14, USP5, USP7, UTS2, VARS1, VASP, VAT1, VBP1, VCAM1, VCAN, VCL, VCP, VIL1, VILL, VIM, VNN2, VPS25, VPS26A, VPS28, VPS29, VPS35, VPS36, VPS37B, VPS4B, VSIG2, VTA1, VTN, VWA1, VWA5A, VWF, WARS1, WBP2, WDR1, WFDC2, WHAMM, XPNPEP1, XPO1, XPO7, XRCC5, XRCC6, YARS1, YBX1, YWHAB, YWHAE, YWHAG, YWHAH, YWHAQ, YWHAZ, ZZEF1
Column: 12014_2018_9193_MOESM5_ESM.xlsx-Supple_table_3-Unnamed_5
Caption: The 17**5**  Additional file 5. Table S4. Results of the statistical analysis. Statistical significance, p values, and fold-changes for 1751 proteins by Student’s t test (Benjamini–Hochberg FDR = 0.05) in three comparison sets (comparison set 1, LGD versus HGD; comparison set 2, HGD versus invasive IPMN; comparison set 3, LGD versus Invasive IPMN)

Paper: PMC5907296
